Gene lists read by software from the paper's tables and supplementary files (Rummagene). Names were converted to human gene symbols, whatever the organism studied; row order is not kept.

Genes (7): CSE1L XPO1 XPO4 XPO5 XPO6 XPO7 XPOT
Column: 10238_2024_1534_MOESM1_ESM.docx-0-Gene; 10238_2024_1534_MOESM1_ESM.docx-1-Gene; 10238_2024_1534_MOESM1_ESM.docx-2-Gene; 10238_2024_1534_MOESM2_ESM.docx-0-Gene; 10238_2024_1534_MOESM3_ESM.docx-0-Gene

Paper: PMC11663167
